Source: Rummagene, which extracts columns of genes from supplementary tables. Genes are given as human symbols even where the study used another organism, and not in the table's order.

Genes (75): NHERF1, SLC10A1, SLC10A3, SLC12A1, SLC12A5, SLC16A3, SLC17A2, SLC17A9, SLC1A5, SLC22A1, SLC22A25, SLC22A3, SLC22A7, SLC25A1, SLC25A11, SLC25A19, SLC25A20, SLC25A37, SLC25A38, SLC25A47, SLC25A51, SLC26A6, SLC27A3, SLC27A4, SLC27A5, SLC29A1, SLC29A2, SLC29A3, SLC2A1, SLC2A2, SLC2A4, SLC2A9, SLC30A1, SLC30A9, SLC31A1, SLC31A2, SLC33A1, SLC34A1, SLC34A2, SLC35A2, SLC37A2, SLC38A1, SLC38A2, SLC38A4, SLC38A5, SLC38A6, SLC39A1, SLC39A10, SLC39A14, SLC39A4, SLC39A6, SLC39A8, SLC3A2, SLC40A1, SLC41A3, SLC44A1, SLC44A3, SLC44A5, SLC46A3, SLC48A1, SLC4A2, SLC51A, SLC52A2, SLC6A1, SLC6A3, SLC6A8, SLC7A1, SLC7A11, SLC7A2, SLC7A5, SLC7A6, SLCO1B1, SLCO1B3, SLCO2A1, SLCO2B1
Column: 12935_2025_Article_3960.nxml-Table_1-Gene

Genes (13): SLC2A1, SLC2A4, SLC39A1, SLC39A10, SLC39A14, SLC39A6, SLC39A8, SLC44A3, SLC44A5, SLCO1B1, SLCO1B3, SLCO2A1, SLCO2B1
Column: 12935_2025_Article_3960.nxml-Table_1-Protein

Genes (25): SLC10A3, SLC16A3, SLC22A1, SLC30A1, SLC30A9, SLC31A1, SLC37A2, SLC38A6, SLC39A1, SLC39A10, SLC39A14, SLC39A4, SLC39A6, SLC39A8, SLC3A2, SLC44A3, SLC46A1, SLC46A3, SLC52A2, SLC7A1, SLC7A11, SLC7A2, SLCO1B3, SLCO2A1, SLCO2B1
Column: 12935_2025_Article_3960.nxml-Table_2-Gene

Genes (387): FLVCR1, FLVCR2, MTCH1, MTCH2, RHAG, RHBG, RHCG, SLC10A1, SLC10A2, SLC10A3, SLC10A4, SLC10A5, SLC10A6, SLC10A7, SLC11A1, SLC11A2, SLC12A1, SLC12A2, SLC12A3, SLC12A4, SLC12A5, SLC12A6, SLC12A7, SLC12A8, SLC12A9, SLC13A1, SLC13A2, SLC13A3, SLC13A4, SLC13A5, SLC14A1, SLC14A2, SLC15A1, SLC15A2, SLC15A3, SLC15A4, SLC15A5, SLC16A1, SLC16A10, SLC16A11, SLC16A12, SLC16A13, SLC16A14, SLC16A2, SLC16A3, SLC16A4, SLC16A5, SLC16A6, SLC16A7, SLC16A8, SLC16A9, SLC17A1, SLC17A2, SLC17A3, SLC17A4, SLC17A5, SLC17A6, SLC17A7, SLC17A8, SLC17A9, SLC18A1, SLC18A2, SLC18A3, SLC18B1, SLC19A1, SLC19A2, SLC19A3, SLC1A1, SLC1A2, SLC1A3, SLC1A4, SLC1A5, SLC1A6, SLC1A7, SLC20A1, SLC20A2, SLC22A1, SLC22A10, SLC22A11, SLC22A12, SLC22A13, SLC22A14, SLC22A15, SLC22A16, SLC22A17, SLC22A2, SLC22A23, SLC22A24, SLC22A25, SLC22A3, SLC22A31, SLC22A4, SLC22A5, SLC22A6, SLC22A7, SLC22A8, SLC22A9, SLC23A1, SLC23A2, SLC23A3, SLC24A1, SLC24A2, SLC24A3, SLC24A4, SLC24A5, SLC25A1, SLC25A10, SLC25A11, SLC25A12, SLC25A13, SLC25A14, SLC25A15, SLC25A16, SLC25A17, SLC25A18, SLC25A19, SLC25A2, SLC25A20, SLC25A21, SLC25A22, SLC25A23, SLC25A24, SLC25A25, SLC25A26, SLC25A27, SLC25A28, SLC25A29, SLC25A3, SLC25A30, SLC25A31, SLC25A32, SLC25A33, SLC25A34, SLC25A35, SLC25A36, SLC25A37, SLC25A38, SLC25A39, SLC25A4, SLC25A40, SLC25A41, SLC25A42, SLC25A43, SLC25A44, SLC25A45, SLC25A46, SLC25A47, SLC25A48, SLC25A5, SLC25A51, SLC25A52, SLC25A53, SLC25A6, SLC26A1, SLC26A11, SLC26A2, SLC26A3, SLC26A4, SLC26A5, SLC26A6, SLC26A7, SLC26A8, SLC26A9, SLC27A1, SLC27A2, SLC27A3, SLC27A4, SLC27A5, SLC27A6, SLC28A1, SLC28A2, SLC28A3, SLC29A1, SLC29A2, SLC29A3, SLC29A4, SLC2A1, SLC2A10, SLC2A11, SLC2A12, SLC2A13, SLC2A14, SLC2A2, SLC2A3, SLC2A4, SLC2A5, SLC2A6, SLC2A7, SLC2A8, SLC2A9, SLC30A1, SLC30A10, SLC30A2, SLC30A3, SLC30A4, SLC30A5, SLC30A6, SLC30A7, SLC30A8, SLC30A9, SLC31A1, SLC31A2, SLC32A1, SLC33A1, SLC34A1, SLC34A2, SLC34A3, SLC35A1, SLC35A2, SLC35A3, SLC35A4, SLC35A5, SLC35B1, SLC35B2, SLC35B3, SLC35B4, SLC35C1, SLC35D1, SLC35D2, SLC35D3, SLC35E1, SLC35E2B, SLC35E3, SLC35E4, SLC35F1, SLC35F2, SLC35F3, SLC35F4, SLC35F5, SLC35F6, SLC35G1, SLC35G2, SLC35G3, SLC35G4, SLC35G5, SLC35G6, SLC35H1, SLC36A1, SLC36A2, SLC36A3, SLC36A4, SLC37A1, SLC37A2, SLC37A3, SLC37A4, SLC38A1, SLC38A10, SLC38A11, SLC38A2, SLC38A3, SLC38A4, SLC38A5, SLC38A6, SLC38A7, SLC38A8, SLC38A9, SLC39A1, SLC39A10, SLC39A11, SLC39A12, SLC39A13, SLC39A14, SLC39A2, SLC39A3, SLC39A4, SLC39A5, SLC39A6, SLC39A7, SLC39A8, SLC39A9, SLC3A1, SLC3A2, SLC40A1, SLC41A1, SLC41A2, SLC41A3, SLC43A1, SLC43A2, SLC43A3, SLC44A1, SLC44A2, SLC44A3, SLC44A4, SLC44A5, SLC45A1, SLC45A2, SLC45A3, SLC45A4, SLC46A1, SLC46A2, SLC46A3, SLC47A1, SLC47A2, SLC48A1, SLC49A3, SLC49A4, SLC4A1, SLC4A10, SLC4A11, SLC4A2, SLC4A3, SLC4A4, SLC4A5, SLC4A7, SLC4A8, SLC4A9, SLC50A1, SLC51A, SLC51B, SLC52A1, SLC52A2, SLC52A3, SLC5A1, SLC5A10, SLC5A11, SLC5A12, SLC5A2, SLC5A3, SLC5A4, SLC5A5, SLC5A6, SLC5A7, SLC5A8, SLC5A9, SLC67A1, SLC6A1, SLC6A11, SLC6A12, SLC6A13, SLC6A14, SLC6A15, SLC6A16, SLC6A17, SLC6A18, SLC6A19, SLC6A2, SLC6A20, SLC6A3, SLC6A4, SLC6A5, SLC6A6, SLC6A7, SLC6A8, SLC6A9, SLC7A1, SLC7A10, SLC7A11, SLC7A13, SLC7A14, SLC7A2, SLC7A3, SLC7A4, SLC7A5, SLC7A6, SLC7A7, SLC7A8, SLC7A9, SLC8A1, SLC8A2, SLC8A3, SLC9A1, SLC9A2, SLC9A3, SLC9A4, SLC9A5, SLC9A6, SLC9A7, SLC9A8, SLC9A9, SLC9B1, SLC9B2, SLC9C1, SLC9C2, SLCO1A2, SLCO1B1, SLCO1B3, SLCO1C1, SLCO2A1, SLCO2B1, SLCO3A1, SLCO4A1, SLCO4C1, SLCO5A1, SLCO6A1, UCP1, UCP2, UCP3
Column: 12935_2025_3960_MOESM1_ESM.xlsx-Sheet1-Unnamed_1

Paper: PMC12751257
